Paper: PMC10265985 (part 18 of 28)
Gene lists read by software from the paper's tables and supplementary files (Rummagene). Names were converted to human gene symbols, whatever the organism studied; row order is not kept.

Column: pnas.2300052120.sd03.xlsx-OPC-GeneId; pnas.2300052120.sd09.xlsx-OPC-GeneId
Caption: Dataset S03 (XLSX)  Click here for additional data file
Genes (1535): KIF14, HIPK1, ITGAV, FMNL2, TMEM163, DNAAF9, FAF1, ZFP90, CBFA2T2, CHST11, ZNF248, ZEB1, MAMLD1, UMAD1, CNTNAP2, ATP5F1E, PDZD2, ZFAND2A, CHST8, YY1, PLD5, EHMT1, ANO6, SLC4A1AP, CAMTA1, FAM184B, KTN1, RALGPS1, PPP2R5C, KAT2A, PSME4, USF3, DYNC2I1, KLHL23, ZDHHC20, ACTR3C, TRAPPC9, KCNJ3, ENTREP2, EIF4A2, MMD2, MATN2, CSRNP3, RYBP, CHD2, TNS1, ANKFN1, STXBP5L, SMARCA1, SULF2, JAZF1, SERF2, CEP192, PLPP3, KCNMB2, GRM5, PPP1R9A, ASTN1, KDM5A, PDIA6, RNF150, SLC1A3, GNAL, BTN3A1, ATOSA, CCDC171, AOPEP, GATAD2B, STXBP6, STIM1, KIF3A, DNAJB1, AP2A2, SLC6A1, BRAF, TMEM229B, ST8SIA5, AGTPBP1, ANXA5, PLEKHM3, DARS1, SSB, SPRY2, RPS15, PDZRN3, PPIP5K2, RORA, MRPL18, CNTN1, CBR4, GCNA, HMX1, CCSER1, SMAD1, GRAMD1B, HIBCH, ZNF721, KIAA0825, RALGDS, DYNC2H1, FREM2, ZSWIM6, ASXL2, ELMOD1, CILK1, PCNX4, FAT3, PRDM5, DYM, ASXL3, AFF4, SLC4A10, ANKRD13C, CCT2, OGT, TTLL11, EIF5, TMEM132C, PGK1, KLF7, NEDD9, ARHGAP10, AEBP2, KLHL25, IRAK1BP1, PI4KA, SCN3A, NOVA1, MOK, BICRAL, RAD51B, PKP4, ABI1, UBE2D3, IL17RB, MLLT10, MB21D2, SLC10A7, PKDCC, IBTK, PMP2, FAR2, LRIG2, ZNF438, JAM3, PPM1L, ADAMTS9, PPP2R3A, SUGT1, ROCK2, KAT2B, TMPRSS9, PRKRIP1, TAOK3, ATP2C1, MFSD2A, ETV5, COMMD10, UBAP2, SMAP2, ALK, FERMT3, TIMP3, AFG2A, NAA16, MTSS2, CRYAB, RAB3GAP2, MAP2, RPS6KC1, AFAP1, ZFHX3, DLC1, TCEAL9, ABHD3, NLGN4X, RIMS2, TUBB2B, VPS13D, UGGT2, OLIG1, FBXO31, HTRA1, PLAT, KIAA1328, KCNS3, CTSO, IRF2BP2, N4BP2L2, LRRFIP2, SFSWAP, DPP6, EDRF1, OLIG2, ST3GAL6, GNG7, CNN3, LUC7L2, ARID4B, ZNF516, SH3KBP1, POU2F1, ZDHHC14, TUSC3, SNX29, STK33, PURG, YWHAQ, CBLB, TAF7, ZNF346, NSMCE2, NKD1, STRBP, LIN52, BBS2, ABL2, AP5M1, CCSER2, NCALD, UTRN, AHNAK, GRID1, TMC4, RELCH, TBL1XR1, NTRK3, NPAS3, EPN2, DICER1, ASCC3, TENT5A, NAV2, MROH8, PLCB1, CACNA1A, BEST3, P4HA2, ACSL3, TRPC1, RELL1, CDH20, EIF1, ARHGEF26, EPHA6, LGR4, RIC3, AKT3, HSP90AA1, ARHGEF7, ADAMTS3, PROX1, FAM199X, IER5, ETV1, ATF4, UBC, MCU, HSPD1, TOX, ZEB2, ERC1, JDP2, CWF19L2, FOXP1, TANC2, AGAP1, STK40, EEF2K, KHDRBS1, KCNH7, NUDT9, CMSS1, TBC1D14, FMNL3, MAGI1, SLC22A15, HSPA8, NTN4, TRIB1, PDXDC1, HLA-B, CDK14, IMMP1L, ZSWIM5, MARCHF1, ZNF106, HERC1, ME2, LARP4, OTUD7A, NAV1, RPL17, LMBR1, ATG2B, PRELID2, UPP2, CCDC88A, ARPP21, NOL4, SAMHD1, CCT8, DTNA, DLG2, ARHGAP21, PCCA, TAFA5, HSPA4L, SVIL, INSR, SRPK2, FBN1, MAP4K4, LIMD1, TET3, DOCK5, PRMT3, MRTFA, PEX5L, ZBTB16, MARCHF6, CYLD, SNTG1, SLF2, SPECC1L, SPATS2L, CNTN4, B3GAT2, CSPG4, ARHGEF3, ZNF678, RPL13A, AIG1, ADAM22, SMS, PARP14, ADAM17, KCNN2, ST13, DOCK9, SMARCA2, AVL9, PLXDC2, DNM3, SORCS1, SPAG16, LDLRAD4, ADCY1, SIX4, NFAT5, CLIC4, ATP2B2, SCLT1, CERS6, RSRP1, SPATA6, RGS2, DZIP3, ASIC2, SLC38A1, ANO5, EIF4E, DDX60, PRLR, MATR3, MKNK2, DIPK1A, HSBP1, CDKL5, PMS1, WDR70, YTHDC2, ZNF24, CNP, RPLP1, MTSS1, CYFIP2, GRIK1, ABHD2, FNDC3A, AKAP7, GRIK3, DIP2B, SGCZ, LPP, OLA1, SUCLG2, SLC1A1, GALNT2, ELAPOR2, EPB41L5, PTPRJ, SLC9A9, STRN3, HIP1R, GTF2IRD1, L3MBTL4, CALD1, STRAP, SRSF11, CA10, APP, TMEM168, OAZ1, IGF1R, FTL, STK3, FADS2, SMC5, PTPRD, GLRX5, KIAA1549, WSB1, RSRC2, ICA1, CTNNB1, LRIF1, POU6F2, UBQLN1, BCAN, MORC4, KCNT2, KAT6B, MT3, DIP2C, ARHGAP22, IFI16, TNFRSF21, TCF7L1, FXYD6, ZNF25, USP34, DOP1A, LYPD1, TMEM184B, RPL28, NKTR, GRIP1, ARHGEF6, YTHDC1, ACTRT3, MYH14, THBS2, MTCH1, EPC2, ANKRD30BL, PID1, SPOCK1, UNC5D, MFAP3L, RECK, OXR1, NFIB, GRIA3, MTMR1, AFF1, BARD1, RIC1, RIMS1, SMOC1, ARL4A, GTF2F2, BCKDHB, TNK2, CLEC16A, EXOC4, LMBRD1, TARS1, DHDH, KIF19, EPM2A, RPSA, ALDH1L1, EML6, SUMO1, PTPRG, IFI6, MAP4, CAPS2, EEF2, ZNRF3, PSMD12, NOP58, DOK5, MED12L, GRIA4, GFM2, RANGAP1, IFI44, FERMT1, WNT5B, SLC24A2, CCNY, PNISR, SFRP1, SLBP, NCKAP1, XPR1, LUZP2, CACNA2D3, LRMDA, SMYD3, TRAF6, ANKAR, PCLO, DYNLL1, PGAP1, OPCML, RANBP17, PRPF40B, PLOD1, SOS1, MAP1A, ARHGAP5, SCYL2, ADAM32, KCTD8, SLC25A36, RAB39A, ZNF254, EWSR1, PKD2, ROBO2, SERINC5, MEGF11, PRTG, SAMTOR, RABGAP1L, SDK1, CAP2, TVP23A, ETNK1, EEFSEC, LRIG1, USP54, NTNG1, TBC1D19, HNRNPK, UHRF2, SESN3, GRID2, TRIO, CAMK2D, CIT, NME7, RIT2, ANKS1B, FBXO22, TASOR, PTMS, TSEN15, AGBL4, TPK1, CHIC2, CFL1, MEST, PTPRE, KANSL1L, R3HDM1, SAMD12, CCDC85A, NAALADL2, PRKCE, SESN1, CRY1, DENND1B, R3HDM2, SMARCC1, FOXN3, RPLP0, PRKD1, MTMR3, PCGF5, BANF1, SSH2, GLMN, CD63, MRPS14, BCAS3, PTPRN2, PPIL4, NUCB1, MVB12B, DAAM1, PPP1R15A, PRKAA2, CCDC122, ACACA, KIF26B, HERC4, MAPK8, PIK3R1, MALRD1, PREX1, NTM, DOCK10, TASOR2, HSP90AB1, EIF4G3, CBR1, SQSTM1, YWHAG, RAP1GAP, HSPA1A, SH3RF3, GGA2, PLSCR4, CYTH1, PREX2, DLGAP4, SOX13, GALNT11, NRG2, RUFY2, TTC28, HRK, ARMCX4, DDX5, CRADD, SPIRE1, NEO1, MYRIP, CREM, RPL3, NPL, HP1BP3, B4GALNT3, TNFSF13B, KIRREL3, CNTN6, KAZN, RCOR3, LRPPRC, NGLY1, STPG4, PTPN13, RAC1, HSPA1B, RNASEH2B, DENND2B, KCNQ2, FHOD3, KCNAB1, MBOAT7, MEGF9, PHACTR4, PRICKLE2, GPHRB, PDE4DIP, DENND5B, GNAS, SYT16, RBFOX1, LIFR, SLC25A13, DCUN1D4, ACSL6, CCDC146, MGA, ARB2A, GRIK2, EFEMP1, CARS1, BEX1, GPHRA, INTS10, ITPRID2, NRCAM, UBE2H, MCF2L, RGS12, SUMF1, SH3GL3, MSH2, KCTD16, DTWD2, ULK2, FTCDNL1, LRRN2, PPP1R15B, COPS2, FGF13, ZC3H8, ME3, BMI1, DDX17, FAM13A, CSPG5, ZNF609, STIP1, ATP8A2, SNRPN, PRDX1, MYO9A, CDYL, CALN1, RPS6KA2, KCND2, CAST, ABCC8, ADAM9, STOX2, CYP39A1, SYN2, PUM3, STXBP4, SERGEF, NCAM1, VPS13B, DST, CACNA1E, RBFOX2, HECTD2, PLOD3, TAFA1, SNAP25, GKAP1, CLASP1, MORF4L2, G3BP1, UNC5C, SARAF, ENOX2, PWWP3A, MYRFL, CRLF3, S100A1, PPFIA2, RGN, DYNC1I1, RPS6KA3, GRM7, RAB10, ZNF385B, ITGA8, INPP5A, VCAN, ATRN, PDE3A, MAPT, RIPK2, IKZF2, SPSB4, CACNB4, TARBP1, NRIP1, GRK4, CSMD1, PEA15, GALNT7, CSTF3, CIRBP, AGFG1, SLC7A11, FBXO11, FAM228B, ZC2HC1A, PLA2G4C, SLC25A53, IMMP2L, HLA-C, LRRTM2, PDE4D, SCUBE2, LGI2, PTPRT, LRRC7, SOD1, KCND3, FMR1, LANCL2, TRAF3, SUSD6, CTNNAL1, SKIC8, RBPJ, RANBP2, MARK3, TRERF1, SLC7A1, MPDZ, NMNAT2, NOP56, ILDR2, FILIP1L, TENT4B, ZUP1, TMEM117, MAGI2, FGF12, STAT1, TSPYL4, INPP4B, TLN2, ACTG1, EVA1C, HMGB1, FBXL17, PSD3, HIPK2, NEK1, BCL2, CACYBP, CAB39, SGIP1, GABRB2, BACE2, MBNL2, NEK7, HLA-A, PIP5K1C, YAF2, AZIN1, CRTAC1, FUBP1, PAPSS1, YARS1, WDR7, EXOC6B, SEMA6D, PRRX1, MYT1, PPP1CC, MPZL1, SNAP23, MRPS6, TAF15, NFATC3, KIZ, PHACTR3, FKBP4, SLC60A2, REV3L, MTMR7, SLC44A5, ZNF708, KIAA0319L, EGFR, RPRD2, SH3BGR, MOB1B, SLC39A6, SLC16A7, HERC6, OPHN1, SH3D19, OSBPL3, XKR4, KIF5C, LRRC4C, NLGN4Y, PLP1, CDK6, APCDD1, NUFIP2, FAM184A, ACOT7, CDH13, FAM169A, NEK11, FARS2, UBAC2, SPOCK3, NCOA1, RTN4, GLS, HSD17B12, DISP1, SLIT1, PBX1, HSPA9, JAKMIP2, CCDC14, GNPTAB, MXD1, NACA, CTNNA2, SNX3, VWA8, SCG2, INO80D, BTBD9, ATP1A2, ZFPM2, PLOD2, SIPA1L2, PAK5, ANO10, LHFPL2, SCMH1, GFPT2, C9orf153, APTX, LRRC8B, ICA1L, MACF1, PLAAT1, PLCL2, YEATS2, EEF1G, P4HA1, ADCY2, RPL7A, PTAR1, NEGR1, TTLL7, DNM1L, CERT1, CRISPLD2, EGR1, ACTB, NAV3, SLC38A2, CCT3, CDH19, NUP42, TBPL1, QTMAN, KCNH5, FKTN, BACH2, BCAT1, METTL15, CLVS1, NR3C2, GLDC, ELF2, RALYL, TPST1, PAM, PHYHIPL, ELMO1, PNLDC1, RNF144A, JARID2, SYT9, SLC20A2, DOCK1, PDE4B, PAIP2, RAP1GDS1, TANC1, WWP2, OSBPL6, SHISA6, LRRC8D, SELENOW, FXR1, LUC7L, TSHZ2, BRINP2, FAM222B, ARK2C, PHF14, FOXN2, DNAJB2, TRAF2, PLEKHH2, ALMS1, ANGEL1, NAA50, ZNF804A, MYO9B, AGMO, RAB27B, PDS5B, BBS9, SDK2, CNTN5, PHF8, PRNP, ZNF33A, MYO7A, ZNF608, ORMDL1, MYEF2, TUBA1A, PPID, ZNF281, IL6ST, ZC3HAV1, EYA2, CENPP, C10orf90, SIK3, CADM2, AUTS2, PEBP1, FAT1, PAPOLA, BCAS1, FBXL4, HFM1, PIBF1, TCTN1, ZRANB2, WWOX, ABHD18, TCP1, AHCTF1, EFCAB13, CNTN3, FBXL2, TMEM14B, GATAD1, AJAP1, TIAM1, CCT5, DMTF1, BEX3, MAP2K4, HS6ST3, HS2ST1, HSPB1, B3GLCT, NUDC, NXPH1, GPR75-ASB3, HUNK, KIAA0232, SND1, TFDP2, GPNMB, DPYSL2, PCDH10, TBC1D5, SYNE3, NALF1, CHST9, FGFR1, TTC17, SCFD2, CLU, RERE, C17orf67, SEL1L3, BMS1, CALM1, ZBTB11, CCDC59, TRA2B, ATXN2L, ME1, TMEM131L, UBE2B, ARMH3, ZMAT1, TALDO1, SPTAN1, PDS5A, MKRN3, KLRD1, PRKCB, CSNK1A1, FGF14, SPATA7, SLC6A11, XYLT1, RCBTB1, ARHGAP31, MPPED2, EPS8, NAP1L1, EFCAB7, PCMTD1, CRYZ, CACNG5, HNRNPF, SOS2, CNTLN, TMOD3, GALNT10, RUVBL2, EIF1B, GAP43, GRIA1, KIF1A, NALCN, PCBP1, CTDSPL, SORL1, PURA, NMD3, PCSK1N, JMJD1C, GDAP1, RNF13, PRUNE2, EBF4, EXOC5, SEMA6A, TCAIM, LHFPL3, SHF, NME9, PRKN, ARHGEF10, CGAS, VIPR2, ATRNL1, NCAM2, PDGFRA, PLPPR5, SGK1, DLEU7, MYH10, NNT, SYT14, ERBB4, EML4, KCNIP1, PMVK, GSG1L, DECR1, PTGDS, GPBP1, CBFB, SETD5, MAK, DOK6, ASAP1, CACNA1C, FGGY, DNAJC7, FBXW4, TRIM2, GLCCI1, EPB41L3, CDIN1, HSPH1, RYR3, CLK1, TYW3, ELOVL5, MIB1, PPP3R1, LRRTM4, KATNAL2, TAX1BP1, MTR, ALOXE3, WDPCP, MAPRE2, BICD1, JMJD6, RPL37A, MCL1, CCDC7, PPP2R2A, PPFIBP1, MICU3, CHST15, SGMS1, MIER3, HGSNAT, PLCG2, RPS2, IGF2BP2, KSR2, OTUD7B, SLC25A12, GIPC2, DKC1, APC, URI1, SLC16A10, SNAP91, MAP1B, SLC8A1, RNF10, GLUL, IGSF21, TAFA2, SLC35F1, DGCR2, RNF146, DGKG, TNPO3, CHN1, OSBPL1A, ADGRG1, JUND, SLC35F3, XPA, GPM6A, ZNF462, TUBA1B, PPP1R16B, NLN, HECW2, NPEPPS, GPN1, ADARB2, ZNF439, THSD7A, TSPYL2, EDIL3, ANKRD36B, RFX7, WDR82, SGSM1, RASSF8, ANKRD36C, SLC3A2, SUPT3H, IARS1, SPIDR, GPR158, RBMX, BANP, UBR2, SCN9A, IVD, HNRNPU, TULP4, RASAL2, SRP14, CEP70, JUN, ANTXR1, TOX3, BEND4, DDX10, STARD13, HIP1, VEZT, ZBTB7C, NT5E, ADCY8, PTGES3, G0S2, CHORDC1, GABRB1, DCLK2, ATXN7L1, HS6ST2, CACNG2, SLC2A13, NASP, ACACB, BACH1, MGLL, RSRC1, SFMBT2, FRMD5, ERC2, MRTFB, INVS, CNTNAP5, SCD5, GAB2, MIA3, WHRN, PAK3, EIF4G2, DCC, USP25, RGS7, CENATAC, PPP2CA, FOS, COPA, CRIM1, DOCK7, B2M, BMP7, DNTTIP2, LNPK, AR, DHX29, MAP3K4, LRP4, EIF2B5, MAGI3, PCDH9, FKBP5, UBXN2B, DIS3L2, FNIP1, VEGFA, FAM13B, UNC79, TPM1, UBB, RSBN1L, CNNM2, SCN1A, NSMAF, CHD6, AHI1, TUBB4A, SUSD1, AGO4, ADK, ARID5B, CHSY3, SPATA13, MINPP1, TSHZ1, CMYA5, GPR39, RASA2, PLEKHA6, CREB5, BZW2, BAG3, TBL1X, ARL15, DPH6, DNAH9, VPS8, MBD5, ZC3H15, SGK3, ATP5F1B, PAPSS2, ENOX1, GNG12, MEGF10, ARMCX5-GPRASP2, XPO1, BABAM2, AKAP13, TAB2, C3orf70, OGA, IL1RAP, CAMK1D, RPL18, MID1, NKRF, RAB3C, TECR, PHF21A, EIF2AK3, NKAIN3, MSRA, TTC7B, RNF38, ARHGAP32, ST6GAL2, GRIN2B, MAP4K3, TASP1, LRRC28, TNRC6C, TMEM132B, LDLRAD3, HLCS, MYO10, QKI, KLHL32, CRPPA, SUSD4, RUNX1T1, PHF2, MALT1, MYO16, COG6, PPP2CB, ITGA9, ANK2, CALM3, SIRT2, USP45, ATP6V1C1, UBE3D, RAB28, FCHSD2, ZNF385D, AMZ1, GTF3C3, STX8, WAC, CPLANE1, LRRC49, ANK3, RNF216, JAK1, PRR12, SERPINE2, ITGB3BP, CCT6A, FRMD4A, SNX4, SERPINH1, ABHD6, TACC2, FBXL14, SEPTIN7, MEF2A, OTULIN, GSAP, BCR, JAG1, ZMIZ1, AFAP1L2, GNA12, FEM1C, EXT1, CCDC144A, BMERB1, GOLGA8B, AHSA1, CC2D1A, PARP9, ENOSF1, KCTD1, ZNF83, HIKESHI, XPNPEP3, UCHL1, OLFM2, KLF12, LYST, RPAP2, TPT1, TNR, HSPE1, EEF1A1, MOB4, CHCHD3, TMEM165, LRFN2, CACNA1D, DNAJB6, CCT4, SHANK2, DLGAP1, CD47, PDXK, SCAPER, DNAJA4, MSH3, MYO5A, ASTN2, CSGALNACT1, USPL1, ANKRD11, MBP, NSRP1, KLHL5, KANTR, OXCT1, LRRC3B, SLC10A1, KCNIP4, DPF3, SGCD, HIF3A, DSEL, BMPER, SLC5A3, DACH2, ZC4H2, REPS2, DNAJB4, COX6A1, FBN2, OPA1, RSU1, RNF170, RPS28, FUS, SLC7A5, ZNF521, GMDS, SHISA9, GABRB3, PTCH1, PGM3, RAB31, METTL21A, MAP4K5, NT5DC3, FAXC, RPL15, ZCCHC24, TTC8, EIF2AK2, RNMT, ZNF423, RAPGEF4, PTPN4, UBR1, RASSF4, PMP22, MLH3, MCF2L2, SYN3, CHD3, DNAJA1, RNF111, RALGPS2, PLXNA4, ZNF714, HSPA4, LRBA, HNRNPA2B1, HECTD4, AKAP19, PCDH7, ZNRF2, KLHL7, TXNDC16, MARCKSL1, PRKAG2, HELZ, ANKRD36, FGD4, SORBS1, DCAF7, RPS19, ANKRD44, HSPA6, SBF2, SORBS2, PPP1R18, KIF16B, EMID1, SOBP, TRIM26, WDR59, FBXL7, COA1, CEP83, SLC1A2, ZNF292, TDRD3, CCDC81, STK39, PDZRN4, NRXN1, TLK2, HAUS2

Column: pnas.2300052120.sd07.xlsx-OL_I-GeneId
Caption: Dataset S07 (XLSX)  Click here for additional data file
Genes (1355): G3BP1, GHR, SYNGR1, DKK3, LHFPL6, GRK5, TXNL1, FUT8, BAALC, MRPS6, RPS24, PELI2, TENT4B, COLEC12, GATM, BNIP3L, GABRB1, GPBP1, LONRF1, CYLD, PLEKHA1, BAG3, HECTD2, CLTC, CDC14B, MAFF, BLCAP, CADM1, RPL24, HMGB1, STPG4, SHTN1, PNMA2, CARMIL1, JARID2, EPB41, TXNIP, ARL6IP1, GRAMD2B, RAD51B, PLCB4, RANGAP1, PPID, NFKB1, HECW1, FOXN3, TEAD1, ADCY2, PNISR, PTGDS, RNF11, ZC3H7B, TCF7L2, SDK2, RDX, KIF13A, TANK, BRINP3, PDE1C, DPYSL2, LRMDA, ITPRID2, ROCK2, COL11A1, YLPM1, CNTN5, MARCHF6, SGK1, ZSWIM5, YWHAG, DPP10, SELENOW, PPFIBP1, JUN, FXYD6, GPSM2, ATP6V0C, CTNNA2, DMD, GAB2, SUMF1, EPN2, CLK1, NBEA, COX6B1, OTUD7A, GRM7, GPD2, GKAP1, HYCC2, RPL3, PLPP3, MAPK10, ATF7IP2, HNRNPA2B1, VDAC1, ARHGEF26, COL12A1, FUS, STON2, LDLRAD4, ZSWIM6, RPS25, PTPRG, TUBA1B, CENPC, SEPTIN11, SH3BGR, LRP6, CTTNBP2, FLRT2, DNAAF9, SLC25A37, OSBPL6, PRH1, NRF1, FAT1, UTP23, NUAK1, FMN2, FTL, FXR1, ANTXR1, NBL1, SLC38A2, ATP5F1E, TPT1, ACSL4, SLC7A2, GNAS, DAAM2, KCTD8, HSPA6, WBP2, CSGALNACT1, GOLGA8A, TNIK, PSAP, TRA2B, NXN, CREB5, KAT2B, RFTN2, GPHRA, NCAM2, TECR, TMEM132D, ITGA1, RGS4, SDK1, SIRT2, RSRC2, CLEC16A, ANO4, BICD1, FOXP1, PURA, SLC9A9, TMCC1, PDE7A, ATP1B2, KIAA1328, NALCN, MBOAT7, PABPC1, MTSS1, PEAK1, COL4A5, RGL1, KLHL25, PREX2, MTPN, B3GLCT, LRP1B, PTPRZ1, AHSA1, PPP3CA, ADARB2, HSPA1B, FRY, WNT5B, CLIC4, SRGAP2, RNASEK, CEP85L, BACE2, CASTOR2, ST7, CPNE8, ZNF609, ADD3, ACVR1, GPR75-ASB3, NDUFC2, SRRM4, ATP2B1, PLEKHH2, RPS3, UCHL1, DNAJA1, TTC28, CHD2, APOD, SLC7A11, KLC1, CAMKMT, FAM149A, SVIL, SKI, PTPN13, CAMK2D, SEMA3C, NAA16, WDR17, MRPL18, MRTFA, IRF2BP2, HSPA4, ZFAND3, CHD7, UGP2, NTNG1, BMERB1, NRG2, SLC44A5, ATP9B, SNCA, LASP1, SNTG1, SLC6A1, GOLGA8B, PRKCB, PTMS, ZNF385D, GULP1, PEG10, EXOSC6, LRRC4C, ENGASE, DIP2C, GPN1, SRRM2, YWHAE, CHORDC1, SCFD2, HINT1, LRBA, TASOR, GALNTL6, CARS1, TNRC6A, RPS23, PTPRN2, ANKRD36, NEO1, GPC5, WDPCP, TAF15, TRIM69, APOLD1, CUL1, APBB2, DLGAP1, NDFIP2, SEPTIN7, SPATA6, FGF14, UBE2W, ZNF800, NUDT9, SOBP, TXNRD1, DDX24, ARMCX5-GPRASP2, MEIS2, BRD4, DENND4A, PRXL2A, LHFPL2, CEBPZ, ARF1, XPO1, VCAN, NEFL, ASB3, TAFA1, SV2B, AIG1, CHPT1, BMAL1, SORCS3, RNF169, CHKA, CBLB, DENND4C, GABARAP, SUMO1, ABCA9, PTPRM, CCT8, TET2, SCARB2, SARAF, PPP1CB, DOCK4, DIXDC1, TSPYL2, TCEAL9, SPRED1, BRD2, SRP9, NUCB1, KIAA1217, CCT6A, SLC2A12, CHD9, AKAP11, CNN3, APOE, SERF2, EIF1AX, TCP1, ROBO2, PPP6R3, ILRUN, ZHX1, AHCTF1, IDS, SAT1, RPL17, YWHAB, MAN1A1, LRRTM4, STK40, RPL13, CABLES1, MCU, KIF26B, GOLGA3, KDM5A, HS6ST3, SEPTIN2, SPECC1L, ELOVL5, UBR2, RETREG1, GRIK4, CDH20, SPOCK3, ADAMTS17, ADGRL2, CHST15, RPLP2, KCNK2, ATP10B, SCD5, HPSE2, WRN, ACSL3, EIF1B, CCPG1, STEAP2, APTX, KCNIP4, PHACTR4, RERG, GRM3, TRIO, PDCD6, SUB1, ADGRB3, ATF2, WLS, UBA52, RPS3A, EHBP1, TENM2, UBB, LARP4, XKR4, GRIA1, NDUFB2, TSPYL4, PRDM6, PNRC1, MYT1L, ITM2C, ST13, THRA, FBXO31, NBEAL1, SPSB1, KIAA0232, COL5A3, HSPB1, SORL1, FBXL14, TCF4, NLGN4X, PHACTR3, VSNL1, ASTN2, NRGN, FIP1L1, CACNB2, SRRM1, NCOA6, ADD1, RNF130, DNAJA4, CYCS, AP5M1, CWF19L2, RYR3, PCCA, GNAO1, NUFIP2, ELL2, TPI1, TANC1, TMEM132B, DSTN, TTYH1, C17orf67, GUK1, CFH, PAMR1, HIBCH, RAB14, KIF1B, MIB1, EIF4G3, UBC, BRWD3, ASIC2, ITGAV, CSMD1, PTMA, CRY1, ADAM17, HTRA1, YWHAH, NFAT5, PRRC2B, AOPEP, KCNH8, NKRF, DNAJC7, TACC1, DCLK2, ANAPC16, MXI1, DLGAP2, ZIC1, MICU2, PLPPR1, COL1A2, KLF12, SELENOT, ANKRD36C, ADAM9, SETD5, MKNK2, ADK, MAP3K20, TAF7, GIPC2, NUDT4, CCNY, EIF1, DLC1, SLC35D4, HERC4, NDFIP1, EPHA6, TBC1D8, AEBP1, ATP5F1B, COX6C, RORA, SLCO1C1, PCDH9, PRKCA, COBL, MSN, DGKG, PGK1, SOD1, POLR2F, CTDSPL, SLC9D1, TCF7L1, EDA, FBN1, GPHN, CREG2, CGAS, RAB6B, RPL10, PRPSAP1, PGAP1, PPIA, CDC50A, TTC17, RPS19, BID, APPL2, NDUFS1, RPL41, TSPAN5, SAMD4A, ITFG1, CAB39L, TLN2, UBE2B, ARHGAP29, SNAP23, HSPE1, CBR4, DPP6, LMO4, CFL1, MMP16, N4BP2L2, WAC, FOXP2, SYNM, VIM, RBM26, NR2F1, AUTS2, PLCH1, UBE2H, MTCH1, TOB2, HAUS2, LINGO2, NID1, GRID1, COPA, GRM5, CAPZB, CNTN4, PRKD2, ZNF521, HIPK1, NRCAM, SPECC1, CCDC148, KCNAB1, PITPNC1, TBC1D22A, ENOX1, PGM2L1, FNBP4, AGAP1, MSI2, OPA1, AIMP1, SESN3, UBE2E2, HSPA4L, SDC2, RPL35A, PTPA, GPC6, CLTA, EML6, MRPS28, SCLT1, ENC1, COL5A2, TARS1, CNP, CLIP1, PRDX2, TENM3, ATP13A3, RASGRF2, TPD52, MBOAT2, UBQLN1, YY1, CAMK2N1, NR4A3, SYNDIG1, VAPA, GDI1, BMP2K, PFN2, LSAMP, TRIM9, SLC3A2, RABGEF1, SIK2, LRRFIP1, ATP6V1G1, DOCK3, GLUL, FAM135A, NUMB, MMD2, GBE1, ERC2, JAM3, CCNI, OPHN1, DYNLL2, GAPDH, TMEM108, SLC38A1, RPS10, GPX4, STMN2, DOCK1, PKP4, PWWP3A, MAGI2, DAB1, FAU, USP24, UNC79, SLC1A2, CAP2, UGGT2, FSTL5, FAM3C, ATP5MG, SSBP3, P4HA1, DNAJB2, ZBTB20, EFCAB13, PLA2R1, NCKAP1, AHNAK, ZNF292, CDH2, TNRC6B, NLGN4Y, MAN2A1, GPHRB, RPL34, RPLP1, BCL6, FAM13A, NCAM1, MCF2L2, MGAT4C, RELCH, MBD5, CACNA1C, ULK4, SNX3, PTPRO, YPEL3, FNBP1, H3-3B, SARNP, LIFR, ZNF98, PON2, SLC5A3, CNNM2, ZC3H13, SLC4A4, PCDH11Y, NR3C2, SLC35F1, WDFY3, NOP58, ATM, PRNP, NKTR, GLUD1, RRAS2, UQCR10, CA10, MECP2, MLF2, DYM, PCBP1, DOP1A, SOX5, MAP1A, RBMS3, CHIC2, NAV3, FHOD3, XYLT1, CALM2, WSB1, SHISA9, HELZ, PPP2CA, CBFB, TSHZ1, CCT4, LIMCH1, EID1, NAP1L1, DYNLL1, TFDP2, MPDZ, KIRREL3, NFIL3, STIP1, JUND, SRSF11, NKAIN2, SRGAP3, SLC39A10, YWHAZ, ARID1A, AKAP13, SMURF2, HSPA9, SORBS1, FRMD4A, GALNT13, ARB2A, ASPH, NR4A1, KCNIP1, EYA1, PDE4B, RBMX, EIF4E, TSPYL1, ARPP19, PLEKHA2, NRIP1, SCFD1, WDR82, ZNF706, CACNA1A, FHIT, PAPOLA, PREPL, RPRD2, GRID2, RPL36A, ALDH1A2, DDR2, DDAH1, INPP4B, CPED1, MAP1B, CNTNAP4, HSP90AA1, PARD3, TMEM123, SCN1A, LRRC3B, SASH1, TMEFF2, ASTN1, APLP1, BRAF, SLC8A1, RABGAP1, OSBPL1A, IGF2R, CPQ, RYR2, RPL18, BAZ2A, EIF4G2, MAP4K3, ARHGAP24, TGFBR2, OAZ1, ZNF655, CPEB2, PJA2, ZC3HAV1, RHOB, KANK1, HNRNPF, ATP6V0E2, RAC1, PCMT1, ELAVL4, SH3BP5, RPL28, TPM1, ZNF804A, ATP6V1C1, ELOB, SYNE2, RBFOX1, DNAJB4, CTNNAL1, PTP4A2, C10orf90, ACAP2, EEF2, RAD50, SRP14, RFX7, SHC3, LPIN2, BMS1, CREM, IARS1, KCNMB2, RPL8, ACTB, PLEKHH1, KHDRBS1, PLCB1, TRAK1, PRDX1, SLC4A1AP, TUG1, NAPG, MT3, PPP1R9A, MORC4, GABRG3, PEA15, RPL9, TOP1, ANK3, DAB2, LRRTM2, EXOC4, NRG3, RBM33, MLLT10, YWHAQ, LRRC23, PLOD2, SUGT1, PGRMC1, CLSTN1, FGFR1OP2, SUPT3H, EPHA7, ARL5A, EIF4A2, SLC24A3, PNN, NALF1, CALM1, HSPA8, SYNPR, FNDC3B, EIF4A1, SENP7, SYTL4, PHACTR2, CTNND2, SLBP, TOMM7, UNC80, ERBB4, SLC22A3, ANKDD1A, RYBP, PAIP2, CCSER1, ZBTB7A, SKIL, MYO6, FAM171A1, MOB4, IGSF11, KAT6B, SLC7A5, BNC2, NRXN3, PNLDC1, ZEB1, EPS8, RIMS1, FGGY, MBNL2, FGF12, MCF2L, FGD6, CASK, CTBP2, METTL21A, NTM, ZFYVE16, ST8SIA1, HDAC8, ATP1B3, BANP, FCHSD2, GABARAPL1, JAKMIP2, UQCRH, MARCKSL1, COXFA4, DDX6, TMPRSS9, BEX3, RPS21, NLGN1, SLC1A3, ATP5MC3, HSPD1, UBE3A, DNER, ANO6, PRDM2, SQSTM1, SFXN5, GMDS, PDE7B, ARMC8, KCNMA1, SLCO1A2, PARK7, CCDC81, ASAP2, RPS7, NDUFA13, TLN1, ANK2, SCAF11, HNRNPU, PKD2, POU2F1, CLASP2, MCC, CCT2, RPL32, NCKAP5, PIK3C2A, PIBF1, DISP1, RANBP2, PLP1, ARPP21, PIK3R1, NUCKS1, NFIB, NAA50, IL1RAPL1, NAALADL2, ZNF608, ZNF106, RYK, TJP1, NMT1, IL18, TMEM178B, CRB1, EIF2S2, PKP2, SSH2, TENT5A, ZNF516, SPTAN1, RPL37A, CCDC59, CLU, HIVEP3, PTPRE, RTN4, HNRNPK, STMN1, CACYBP, UPF3A, PRKN, HSP90AB1, RNF216, NAV1, ATP6V1B2, HIVEP2, SERPINH1, GPATCH8, NFKBIZ, ZNF24, TTC7A, KCND2, SNAP25, SBF2, IFRD1, GLI3, PCLO, SMAD1, COX6A1, REPS1, GRIP1, PACS1, ABI3BP, USPL1, TMSB4X, NEDD4L, SESTD1, CCT3, CTBP1, NHSL2, BEX1, TMEM117, STAT3, SOD2, MORF4L2, ANXA5, RSRP1, NEK1, RAI2, ETF1, KANSL1L, TMA7, PLCG2, HNRNPDL, EEF1A1, RPL37, GLS, RPS27A, LRRN1, ZNF83, FARS2, ITIH5, UACA, COMMD10, SH3GL2, PARP8, CRIM1, NUDC, ATP8A1, RGS12, PPFIA2, FAIM2, GRIA2, ZFAND2A, TOX, KIDINS220, GARNL3, TOM1L2, CPLANE1, SET, MAP3K5, ADCY5, TTC39B, JAK2, TRPS1, CCT5, USP9X, CBX5, HSPA1A, USF3, PHF10, TMSB10, NGRN, MYOF, EPB41L3, ATP13A4, NKAIN3, MYO9B, HSPH1, BRINP1, TLE4, FAM184A, PTPRT, RPL18A, FIGN, PATJ, MSRA, INVS, CCDC171, PCDH15, RPS2, KCNT2, MID1, RBMS1, REV3L, PPP1R15A, ZNF483, PMVK, LAMA2, ENO2, RASSF8, SCAF4, AHCYL2, RPL15, KAZN, DTNA, ERRFI1, RPL19, NPAS3, UBAP1, MAPK4, PTPN4, MAPK8, DOCK7, ARHGAP31, KIAA0319L, AGAP3, NAPB, MORF4L1, ATXN7L3B, CD59, DISC1, LONRF3, RBM25, TBPL1, FNIP1, CDH13, ANKS1B, ARHGAP10, PCNX2, LINC02798, SPATS2L, CSMD3, RPS6KA2, VAMP2, NOL4, DNAJB6, SMYD3, PDE3A, CEMIP, BCAS1, TMTC1, TRPC4AP, SMARCC1, DSEL, COX7C, RPL11, CALM3, MEST, PLD5, ARID5B, DGKE, POU2F2, WASF3, PDP1, RPL38, PPA2, LPP, YARS1, ST3GAL3, SDCCAG8, RPL39, RBPMS, TAFA2, ALDH1A1, KHDRBS3, CERT1, RBFOX2, RPL36, BACH2, ARHGEF10, ERI3, FGFR1, TASOR2, ZFP36L1, ZC3H15, NHSL1, MIF, ESRRG, PRLR, FAF1, RIMS2, RIC1, BCAS3, SGCE, EPHB1, TLE5, FBXL7, SPON1, CHSY3, SGCZ, CADM2, SEZ6L, SEMA6D, WWOX, IGF2BP2, FSTL1, PTGES3, FAT3, RPL21, RPS8, TENM4, ARL8B, TUBA1A, KTN1, ALCAM, SUMO2, TNR, SKP1, GAREM1, GRIK1, POR, PKM, CTNNB1, NAMPT, BICC1, EEF1G, CADPS, ATP2C1, SORCS1, SRP19, ATP1A2, SERINC1, AKAP12, ZHX3, CERS6, TRAPPC9, IPO7, ATP6V0A1, CCDC144A, SEM1, STARD3, RNF10, DDX3Y, CNTNAP5, PEBP1, PPP3R1, BPTF, EIF3J, RFX4, GABRA1, DSCAML1, AZIN1, ENSA, SKIC3, ATXN10, TNS3, MYO10, DSCAM, LRRC7, SYT11, ASCC3, GRIK2, TOMM20, BBS2, APP, FRMD4B, ITPR1, KLHL32, THSD7A, EIF5, UST, PPP1CC, GNAL, HIP1, RPL29, ADGRL3, TUBB4A, NTRK2, HUNK, MAGI1, RPL13A, RAP1B, ALG14, PDE5A, DEAF1, ABHD3, HERC1, ZNF532, AKAP6, LHFPL3, SLC39A11, PRKAR1A, CHLSN, DUSP16, CSTPP1, VWA8, NASP, PTN, DOCK9, CNTNAP2, UBXN2A, PDE8B, RPL7A, ARHGEF4, MAP7, FKBP4, ZNRF3, SAMTOR, HSP90B1, PRKAG2, AGBL4, RGS7, GFPT2, DLG2, C1orf21, DCAF5, TDRD3, TRIM26, NXPH1, DNAJB1, FUT9, AK3, ABHD2, PTOV1, PDE3B, DCC, CTSD, ZFAND5, GFM2, AKT3, ANKRD36B, GPM6A, ATP8A2, RPS15, TRPM3, SCAPER, RPS29, ZNF827, SLC13A3, TSPAN7, THRB, PPP2CB, DNAJC5, VPS13C, H3-3A, FOS, PLEKHA5, MTUS2, AP3S1, PAG1, PLXNA4, MERTK, PCBP2, RAPGEF2, BSCL2, CRYAB, BASP1, CYRIB, ACACA, UBE2D3, TPD52L1, OPCML, ARHGAP6, DPF3, KIZ, SLC25A12, ATP5ME, METTL15, NRXN1, PLOD1, PPP2R2B, RANBP17, ABLIM1, TSC22D2, MACROD2, NTRK3, SEC62, RNMT, RNF213, RPS9, DNTTIP2, HSPA5, ADGRV1, SGCD, ZFHX4, RPS28, CCND2
